Paper: PMC11401365
Gene lists read by software from the paper's tables and supplementary files (Rummagene). Names were converted to human gene symbols, whatever the organism studied; row order is not kept.

Column: 12014_2024_9508_MOESM3_ESM.xlsx-Shaheed-Kidney_resarch_bio-Unnamed_2
Genes (148): GLYCTK ATP1B1 AADAT AKR1B1 TINAG AGXT AKR1C3 CLCN5 PTGR2 BBOX1 ENOSF1 SLC27A2 SLC6A19 SUSD2 IDO2 GGT1 CALB1 DPYD GPT2 TREH CDHR5 PIPOX SLC67A1 USH1C BSND CDHR2 MIOX NHERF1 ECHDC2 KMO RAB17 RARRES2 ALDH6A1 FXYD2 SLC34A1 ADHFE1 RHCG MFAP3L AKR7A2 EPB41L3 GPX3 FBP1 PLCL1 ARSB PDZK1IP1 PDZK1 CA12 SLC34A3 ASS1 HAO1 DMGDH ABAT MME SLC7A8 ASPA SLC16A5 DEFB1 HAO2 DDO HOGA1 APBB2 SCRN2 SLC22A1 UPB1 SLC17A1 SLC7A7 HAAO PLSCR1 ACOX2 PTPRD SLC3A1 DAO MCCD1 CGNL1 SERHL2 LGMN CDH16 CLRN3 MUC1 SLC27A6 HDHD3 QPRT STS SDSL SLC25A15 AK4 PBLD SCIN SNX8 PECR HSD11B2 DDC ATP1A1 SLC9A3 ALPL CUBN ENPEP DDAH1 RAB11FIP5 GK ACE2 PON1 L1CAM GATM CLDN10 ALDH1B1 ALDH1L1 SFXN2 HDAC6 SLC6A18 RENBP AGMAT PCK1 RAB11FIP3 SLC26A1 COBLL1 PHYHD1 SLC22A2 SERPINF2 NAT8 AQP2 SLC23A1 CLTRN XPNPEP2 PMM1 SCNN1G ALDH4A1 ACSM2B AGXT2 GPAT3 PEPD HNF4A SLC22A8 PCK2 NAAA KL SLC5A12 ALDOB KCNJ16 SLC5A2 ARHGAP24 ENPP3 HNF1B UPP2 AMN MOCS1 CNDP1 PTH1R
